Source: Rummagene, which extracts columns of genes from supplementary tables. Genes are given as human symbols even where the study used another organism, and not in the table's order.

Genes (376): TASOR2, ABCC2, AMPH, PRDM9, SLC24A1, IQSEC3, TMPRSS13, PLIN4, FAM120B, NPY5R, PDE6A, OR51E2, TAS1R2, CAMTA2, NELFA, KRT79, COL2A1, MARF1, OR1F1, CLEC18C, SIX6, NBPF8, SPTBN1, POLA1, GAB1, BTN2A1, CD96, LPIN3, CABP5, GGH, POTEG, RPS2, OR51Q1, FAT3, STXBP5L, HYDIN, MYL10, OR4N2, BLTP3A, PCDHGA7, FRMD3, C3orf80, ESX1, CYP2B6, OCSTAMP, DCBLD2, JMY, TNXB, MEP1B, INSR, LOXL1, DNAH14, SPTBN5, OR7E24, NOXA1, MUC20, ZNF85, ACAN, SCN9A, EYS, SEMG2, JCAD, PROX2, MYO1H, DCHS2, PKD1, MYH6, HIVEP3, ABCC6, NAB2, CLHC1, TSPOAP1, DHRS4, PCDHGB2, AUTS2, TMEM255B, SCRIB, UNC5B, PCK2, C1QTNF8, ITGAE, MYCBP2, IL4R, PIEZO1, TENM4, ZNF169, PAX7, ZNF559, NPBWR2, IL24, TUBGCP3, OR4N4, MUC16, GPR37L1, KIAA1614, NOX5, FUS, PDE4B, TAS1R1, CEP43, MIDEAS, KRT3, ARSL, SDR42E1, B4GALT1, TMEM117, TRIM68, FNDC3B, PARP11, ATP4A, CEP152, TANGO6, TEX14, GAA, EQTN, PRPF4, ARHGAP40, PCDHGA8, PSEN2, TMEM247, OTOG, SPATA31A3, PPIAL4G, MAGEC1, ANO10, POTEF, STAB2, LRRC8E, ROR2, DNAH9, POTEJ, BUD13, SF3B3, PRH2, CCDC27, SERPINA10, SLC24A3, DRD5, DOCK6, SPN, CGREF1, PAXIP1, ZNF549, CYP4F12, PCDHA7, PCDHGB7, ADAMTS15, XIRP2, OR8B8, BMP6, RBMXL3, MZF1, TPTE2, HPN, ZBTB10, ACO1, NEK9, ZNF74, KALRN, MUC15, LIAT1, PCDHGA5, LVRN, HSPBP1, CYB5B, RNF212, P3H1, CMPK2, ZNF285, SCUBE3, RTL10, VHL, ALPG, ATP7B, EMC7, EPPK1, HHIPL2, SLC9D1, UQCRC1, SIAE, LYPD6B, TRIM6, KAT6B, ETV3, SYNC, CNTROB, GBX1, OTUD6B, OSCAR, SLC16A11, NHLRC2, SLC9A4, SUCLG2, DOP1B, PRR23A, OR7G3, BTN3A2, OR13A1, ARID1A, TTN, OR2T3, PCDHB5, ZKSCAN4, OBSCN, LOXHD1, ABCC1, PRAMEF4, HCFC1, PRMT3, APOH, LTBP2, RYR1, FMO1, RHBDF1, ATG2B, ARSF, SULT2B1, NDRG1, TRABD2A, ALDH5A1, KAT6A, IL36R, PCDHA4, ROCK1, SEMA5A, RAB3GAP2, BPIFC, ENDOV, COL5A1, B4GALNT2, MAP10, CMYA5, EML2, ODF1, UBXN11, PLOD3, PRB4, ATXN1, DENND4C, SHE, MLYCD, GJB4, DNAH5, CHD3, FREM2, MOV10L1, SLC23A3, COL6A3, CD300LD, PCDHGB4, CCDC180, IRS4, HACD3, GARIN3, AHNAK2, FIZ1, SPATA21, TSGA10, GOLGA8J, KRT33A, ZNF705A, DCANP1, TRAF3, FMN1, SIPA1L2, KL, COL4A4, TMEM141, NKX2-4, SLFN11, CATSPER1, CELF6, KIAA0825, SNAP47, DTX3L, DENND10, UBR1, ITGB1BP2, KANSL1L, PTGIR, RPRML, FDXR, CCDC74A, FBXL12, ZNF160, OR52A1, TATDN2, MYOF, MDN1, VWA3A, NBPF10, SAXO2, RCE1, HRNR, CRYL1, KRT14, CEL, ZNF638, EPB41L2, COL18A1, MICB, RAD9B, PCDHGA3, VRK1, LIG4, NXPE1, NAT14, PPP1R3G, CD163, DNAH11, ZNF366, CES1, PEX6, NPIPA1, PXMP4, FRAS1, FMNL2, OR2A25, DNAH8, RP1L1, TOR1AIP2, CRYBG2, MADD, CUBN, PCDHB2, SUSD4, OR7A10, SPTA1, CPSF6, SLC9A6, PKHD1, PRSS22, SYNGAP1, COL6A6, PITPNM1, PSORS1C2, TVP23C, MET, ZNF646, AGBL2, CEP295, PZP, ATF5, POTEE, CHGB, SACK1H, ADAMTSL1, ERICH6B, TRIP12, ABCA13, LGR5, CCNC, ANKRD36B, FBXW10, MMP19, GOLGA2, MPP2, CYP2A13, POLR1A, CLIP3, AIPL1, ZNF83, ALDH7A1, SSC5D, MAST2, PLCH2, CELSR2, TEX44, SLC5A10, ZNF80, MELTF, SPEG, TMEM168, FSCB, HLA-A, TBATA
Column: can-22-2224_table_s8_suppst8.xlsx-RCC81_somatic_snv_annovar_hg19-Unnamed_7
Caption: SNV was detected by whole-exome sequencing of 19 ccRCC samples  Click here for additional data file

Genes (380): PCNX2, SPATA3, CA10, MCM10, UNC93A, ZNF544, PI4KB, A4GNT, CHST5, WDR76, CBFA2T2, OR8G5, CFAP96, ANO2, SLC15A5, SVEP1, CAMSAP2, COG2, IRX6, SULT2B1, MSX1, CCDC74A, SCIN, PRSS3, TAB1, AKAP8L, HECTD4, PSMG2, ANKRD36B, NFKBIE, SNUPN, CEACAM20, EXOSC8, LRP1B, PGLYRP2, PLPPR2, MAPK7, HS3ST5, MEP1A, CASP14, PLEKHH3, PANX2, ZNF417, OAS2, ACTL7A, SPATA31A3, NBAS, HAUS5, TMPRSS13, PWP1, TJP3, NEB, CIMAP1A, NHLRC2, PPFIA4, PGLYRP3, SH3PXD2A, CRX, SELP, PRAMEF17, CYP2C19, RANBP10, RBMXL3, TRPM8, XIRP2, OLFML2A, USP31, PHOSPHO1, RAMP3, SESN2, TTN, ATAD3B, ZNF418, TSPAN33, C7, PRKAG2, ALPG, SMCR8, SH3RF1, P2RX7, TNC, RSBN1L, BLOC1S2, LCN9, BACH2, CIMIP2A, LAX1, RBBP8NL, ALDH3B2, OXCT2, ZMAT4, HDC, HAUS8, P3H1, CYP2B6, NCOA3, ACSM5, CEP250, BTBD16, BST1, ZNF831, FAM120A, ZNF619, KALRN, ZNF878, VANGL2, PTPDC1, UNC5CL, MUC2, MYOM2, CTNNA2, FASTKD4, EYS, ARHGEF10L, PLEKHD1, IFT140, ARMC2, ARMCX4, CD24, IFNA8, PCDHB14, FGFR4, AKNAD1, CEACAM5, RGP1, CGREF1, HRNR, NAV3, SHOC1, GABRD, HYDIN, PCDHGA4, CDRT15, NAT10, ANKRD24, CDK5RAP2, CIAPIN1, HYCC1, HIF1A, ZNF319, TMCO4, MGAM, ABCA2, MUC16, ICAM5, ARHGAP9, ARHGEF26, DGKI, PRDM15, MKI67, PPIAL4G, GDPGP1, MTERF4, TTC3, NOCT, NRG2, COL6A5, HUS1B, MEGF8, FABP7, APOBEC4, CCAR2, TAF11, SPP1, WNK1, PCMTD1, DEFA4, KL, ABCB8, WASF3, ASPM, SFI1, GRM1, RGS4, DYNAP, DHRSX, CTBS, SSC4D, RNF151, ADAMTSL1, ZGRF1, ANKS6, PSG9, KRT16, FLG, RRAGC, ZEB1, NEK7, BTBD19, UQCRC1, SCAP, PIAS3, CRELD2, PRAM1, DAPK3, TMEM156, MCHR1, MTMR3, AGXT2, FZR1, ZWINT, KATNIP, RGPD3, TBXA2R, PRMT3, TPTE2, AHNAK, RNF112, VAPA, C5AR2, OR2T12, ISOC2, BTRC, MICALL2, ABCC12, SYNE2, POC5, ZNF22, SERPINE1, RABGAP1, KRTAP4-3, EME2, TULP4, TRIM5, ZNF207, TAS2R60, CUL7, SHOX, GUF1, SCN9A, PNPLA5, SPEG, MICAL1, NKRF, SIM1, KIAA0825, ZNF366, MIDEAS, TTLL5, CUBN, TUBGCP3, SLC23A3, ROCK1, ERMP1, ROS1, SGO1, PER3, BAHD1, H1-2, AMOTL2, SPATA31F1, KCNK18, NLRC4, CSNK1D, MAP3K7CL, CBLC, GRHL3, POTEC, CDH23, ARHGAP35, MTFMT, TBC1D26, PALD1, ZNF524, PCDHGA2, FLNC, KCTD7, TGM3, TUBGCP2, LALBA, DPYSL4, TJP1, TNS1, TCP11, QSER1, NAXD, ZNF101, ESX1, GRID2IP, CACNA1E, PHF3, AGO2, NFATC2, RAB37, SMPD1, BAK1, NCF2, DMP1, PCDHB5, MPEG1, MAP1B, MROH2B, TIMM29, MUC20, SOX21, ZNF169, CCDC50, CASP10, SYNE1, ATP10D, TMEM132B, ZBTB25, DAGLB, SULT1C2, BUB1B, PMS2, REXO1, P2RY12, ZNF705A, TMEM247, PPP2R3A, UBXN11, POTEH, FRMD3, PPP1R13L, FBXW8, OPN3, ERICH3, BBX, FER1L6, PLEKHH1, FBXW10, SMOC1, CYB561A3, PCDHGB5, IRF5, OR56A3, PRH2, CEP120, MAB21L2, AKAP11, PRAMEF10, LRRC39, DCAF12L2, ADAMTS10, OR2L2, GREB1, MACC1, GASK1A, PKD2L1, OR52A5, ABCC4, CIZ1, CWF19L1, PIPOX, ACSBG1, EMC7, KIR3DL2, TMEM86A, FAM174B, MYL10, DIAPH2, KRT38, MYH14, FAT1, FAT3, CYP21A2, GPR151, OR2F1, HELZ2, SCN2A, VHL, OR5C1, PKD1, ARSI, NIBAN3, IRF2BP1, KCTD19, FOCAD, GAL3ST4, ZNF469, PRSS58, GLT8D1, ATP1A1, OR1D5, APOBEC3G, HLA-DQA2, MAP10, HMGN1, MLPH
Column: can-22-2224_table_s8_suppst8.xlsx-RCC84_somatic_snv_annovar_hg19-GeneName
Caption: SNV was detected by whole-exome sequencing of 19 ccRCC samples  Click here for additional data file

Genes (313): OR4B1, ATP7B, AUTS2, CHGB, FSIP2, PRKD1, RAB11B, SCRN1, CD180, NEB, STARD9, SPATA21, PBXIP1, TAS1R2, KRTAP5-8, ARHGEF15, CARD10, LGR5, MEGF6, KL, ADAMTS12, EIF3D, TUBB2B, NELL1, KCNV2, HRNR, CAMSAP3, IGHMBP2, CDC42BPB, LPA, LRP12, L2HGDH, DOCK5, OGDH, TTLL10, AVPI1, ESX1, EEF1AKMT2, HMGN1, TBC1D26, GALC, NPHS1, FBXW4, C16orf46, LIAT1, KLHDC4, RASA3, S1PR5, C6orf47, PRAMEF1, KLHL40, C1orf116, RASSF10, NCKAP1L, PCLO, POTEG, PKD2L1, MYH3, SCN11A, C12orf60, NIBAN2, LRRIQ4, SPACA9, HSF1, AOX1, CRIP3, NLRC3, IFNE, STK11IP, RIN1, COL15A1, MSLN, MPEG1, HS6ST3, SVEP1, ABCA4, MATCAP1, FIBCD1, ZBTB4, NIPSNAP3A, THAP12, COL7A1, RBMXL3, PLEC, IFRD2, MUC16, OSMR, RANBP3, BOD1L1, ZSCAN31, POTEJ, ECH1, TRIM8, TVP23C, CCT6A, APOBEC4, RGPD3, PRSS3, CD24, ZNF28, LPCAT4, HLA-DQA2, NVL, CMYA5, LIPM, SHCBP1, SPATC1, TEX14, CCT8L2, PSORS1C2, CDRT15, GNA14, GCKR, ATM, TTN, NPIPB6, OR5W2, PATJ, POM121L2, NIN, PM20D2, GZMH, MUC5B, DPYSL2, YEATS2, OGFR, MZF1, TGM5, ZNF469, USE1, RHAG, BTBD16, ZNF646, OR2L8, LRIT2, TUT1, PTPN13, GLYCTK, IGFN1, ROBO1, BMP8B, ATG16L2, ALDH1L2, TLR6, ARHGAP32, SYNE1, CALCR, EFCAB5, CAMTA2, DGCR8, LMO7, TMEM198, COL5A3, GREB1, ESPNL, PTCH2, RNF113B, PTPRQ, OR5I1, APBA1, TEX15, CGREF1, OR5AR1, WFS1, HELZ2, FASTKD4, EPN3, OGFOD3, COL23A1, TFEB, SLC38A8, RPS6KB2, SLC38A10, OR4A5, VWDE, PTPDC1, PER2, POM121C, GLT8D1, FRMD1, DACT2, KRT3, BCKDHB, KLHL30, WDR36, TRIM6, SLC22A16, RPS6KC1, PEX5, GOLPH3, USH2A, SKIDA1, AMOTL2, MCF2L, TIAM1, GRID1, F13A1, CUZD1, RAMP3, PMPCB, DOP1B, EVPL, ZDHHC8, WDR72, CARD14, C11orf58, ZMYM5, KCNC2, OCA2, MICB, MYO1A, GPR35, BLOC1S2, TMPRSS13, SH3D19, FARP2, NPIPA5, ARHGEF18, CA9, FLG, GTPBP10, COL21A1, TCF25, COL11A1, PKD1L1, C1QTNF4, SETX, TUBB8, CRELD2, OR4D5, OTOG, OBSL1, PPIAL4G, MMP25, RADIL, USP38, TRPV4, DOCK6, DLG1, NLRP11, PRH2, CRIP2, CEP250, SPMIP2, PFKFB3, POTEH, PLA2G4F, ALMS1, MUC21, LEF1, OBSCN, DNAH9, PRXL2B, CYTIP, KIF20B, UNC79, IQSEC3, PPRC1, NEIL2, TMEM156, ANKRD36B, IPO4, LAMA3, DMBT1, KIAA0040, GOLGA8J, CACNA1H, NRP1, ALPP, CYP4F2, ATMIN, C19orf12, SMPD4, MRPS5, FYB2, STK11, PLXNB2, ZNF273, OR51A4, COL6A3, ADGRF4, EPG5, CWF19L1, PRRC2A, LY6G5B, GM2A, STON2, PKHD1, KRT14, RNF17, ZBTB48, NUP210L, ITK, CYP2B6, SPEG, CNGB1, COL6A5, NOTCH4, SLC2A7, HLA-A, RRBP1, ENDOD1, OR5F1, FUT5, FAT4, RFPL3, ALG1, ARHGEF37, GBF1, ZNF418, ATP13A2, CSRP1, TMEM247
Column: can-22-2224_table_s8_suppst8.xlsx-RCC86_somatic_snv_annovar_hg19-GeneName
Caption: SNV was detected by whole-exome sequencing of 19 ccRCC samples  Click here for additional data file

Genes (349): ANKRD36B, AHNAK2, UNC80, FLG, PRH2, EFCC1, SPTB, TMEM17, OR5F1, LAMC3, GDPD5, ARHGAP9, POM121, TATDN2, PCDH15, PARVB, MYOF, OR5I1, EEF2, EGFL8, PER3, ACAP1, ZWILCH, STAT5B, ACSM5, CFAP100, PRMT9, MANSC1, ZNF571, SERPINF2, TPTE2, CFAP46, MATCAP1, TBL3, SGPP1, TLR6, TRIM7, XDH, ADAM7, PGA5, C9orf50, PSG11, PRR30, SOCS5, TMC2, CGREF1, STIM2, HNMT, ADAM28, KIF25, SLC5A8, HRC, CEP250, FABP7, PGBD2, GFY, PWP1, CLCA2, DEFB129, GSTM5, ASAH1, FRMD3, SNRNP70, ADAMTS9, EFCAB9, ITGA11, TM7SF3, PTPRQ, PTAFR, OXCT2, EPHA6, ATMIN, KLHL30, ABCC4, ZNF600, RNF146, ATF3, PKHD1, LINGO4, FAM234B, MYO3A, ACSBG2, ENDOD1, ZKSCAN4, PRR12, NETO1, PSG2, CWF19L1, OR7C2, ZNF74, TGM5, SHCBP1L, NEB, SACK1H, ATXN1, MTERF1, ZNF107, ADPRS, KMT2C, PLEKHG1, ZFYVE26, ADGRE2, OR5D14, TOGARAM2, RNF6, PPIAL4G, SULT2B1, CYP2F1, GNL1, MYO16, ADAMTS16, NBPF10, PCDHB14, CYP2B6, ARHGAP24, OBSCN, ENGASE, EMILIN2, IVL, KLHL32, FCRL3, MROH6, CCNYL1, ZDHHC11, BSCL2, IFNA21, ELF3, HSD17B8, MIA3, SPTBN5, MUC16, PRRC2B, RGPD3, ABCC1, SYNE2, ALDH7A1, TET1, KIF1B, TNFAIP2, CYP2A7, SNAPC1, OR10W1, ITPKA, CCDC17, RBMXL3, TEKT1, DHRS1, IGFN1, SCYL3, ESX1, DPYS, CCDC28A, SPATA31A6, NR2E3, TBXAS1, FOXD4, PIEZO2, RHEX, DEFB126, GOLGA6L1, PALB2, MTHFS, TAS2R9, RANBP2, TUBA3D, OR5AR1, PCDHGA2, KRTAP10-12, ODAD1, ZNF33A, PMPCB, FMN1, SLC22A16, UGT1A5, SH3PXD2A, KLC1, ZNF808, U2SURP, NCCRP1, XYLT1, ARHGAP27, MICA, WBP11, OTOF, PTPDC1, CELSR3, ZNF207, MTUS2, POTEC, MAPK14, EPHA8, WDR87, CEP43, TAS1R2, CCDC8, ZNF331, CALHM1, AQP12B, PCLO, ALOX12B, FBXO41, SLX4, USP13, UBXN11, NOX3, ERICH1, ANK3, LSG1, SLC25A38, KRT3, TMEM198, FAM3B, FECH, MYO18A, PHLDB3, COG2, OR4A5, TUBB2B, POTEG, ZNF276, PGD, FSIP2, RRBP1, CCT6A, TTN, LONRF3, TG, LHX8, POLN, UBE4B, OR5AK2, ASMTL, RPAP3, CNTN6, SIPA1L3, ANKRD30B, COG4, DEFA4, TBX10, HCN4, TIMELESS, ERAP2, FNDC9, ZBBX, ABLIM2, ZNF469, FAM20C, ZNF98, RELN, ZNF679, BLOC1S2, DPY19L1, DDB1, KLHL17, LRRC24, MGMT, MMRN1, ASTL, DNAH17, PDE6B, LYSMD2, SLC6A13, SDHA, UROS, OR5W2, GPBP1, SPEG, ZFHX3, MLPH, OR7G3, PCDHA12, SDC2, SPTAN1, OR5L1, PYGO2, TUB, PVR, CFHR1, LRRC8C, CEP112, ADGRG6, SLC4A1, NOTCH4, GOLGA8J, ACTN2, CROCC, FIRRM, SPATA31C1, ZNF658, SH3RF1, PELP1, ESPNL, BEST4, C3, CYP2R1, CASP10, USP31, HLA-DMA, MRPL16, SELE, VWA8, PREX2, TMEM168, FLG2, EPRS1, NSA2, LOXL4, SNAP47, GAL3ST2, KRTAP5-8, IARS2, PKDREJ, LVRN, ALDH1L2, GLI1, ABCA8, MTX2, SMIM2, FAT3, HLA-DQA2, TMEM201, SERPINE3, C9orf152, CEL, HAVCR1, HIC1, TNXB, MPL, SORBS2, C2CD3, DNAH9, DDX10, PIGM, DMAC2L, MUC2, SHC1, SUPT20HL1, OR5L2, MZF1, PABPN1L, TEX14, SYNPO2, KRTAP1-3, TICRR, PKD2L1, DHX29, PRDM5, SREBF2, TMPRSS13
Column: can-22-2224_table_s8_suppst8.xlsx-RCC87_somatic_snv_annovar_hg19-GeneName
Caption: SNV was detected by whole-exome sequencing of 19 ccRCC samples  Click here for additional data file

Genes (362): CATSPER1, NBPF10, SREK1, PCDHGB7, FRMD4B, TCF20, PCSK7, ZNF2, DNAH6, TRPM2, FANCA, IFT140, HRNR, GPR179, MICAL1, FLG, SPEM2, FBXW10, ADAM22, TPO, NPIPB6, EFCAB9, LPAR2, BEST3, OGFR, SPATA20, MIEF2, CIART, MYH2, APOE, ARMC3, ITGB3, EFCAB6, PPP2R1B, NOTCH4, SHC1, BDH2, HSD17B4, KMT2C, PLEK2, FSCN2, KIR3DL2, GPR135, SIGIRR, PTAFR, ZNF805, WWOX, ACE, TTC14, WDSUB1, KIAA0825, PRB4, RADIL, EPN3, AURKAIP1, HLTF, VSIG10, RTN4RL1, MPP3, MICB, IL17RC, TYK2, DOP1A, CNDP1, PKD1L1, ZFAT, URB2, CGREF1, LYZL1, ZNF740, OPN1LW, EPCAM, OR5M3, SERPINI2, RNF112, ARHGAP32, NBEA, DOT1L, PMS2, PPIAL4G, SYNE1, TFR2, TMEM156, DDIAS, CLEC18C, CPLANE1, TP53RK, CD163, HLA-DQA2, HEPN1, GEM, KIAA0040, CEMIP, BRD1, MYCBP2, PRAMEF4, RP1L1, MLH1, P2RX7, SCRIB, FAT3, UCP1, ZCWPW1, DHODH, TMC3, ARHGAP27, WNK1, OR5L2, NEB, ZNF439, MUC4, UQCR11, ZSCAN31, PREX2, NTSR1, LIMK1, ACAN, AHNAK2, KRT3, RNF151, PRDM4, CDK5R2, GATC, RBM26, OR6B1, GALC, SH3PXD2A, PLD1, KLHL32, ZNF469, NEURL4, LCE3E, GFRAL, BBX, DLL1, KIAA1217, KRT7, PCDHB5, HTR1A, GLIS1, NDUFV3, RIN1, COL1A1, BMP8B, VCX3A, SPATA31C1, DNAH3, STARD9, FANCI, LY6G5B, MUC5B, PIEZO2, PIEZO1, TMEM121B, PRR30, ARHGEF28, HAVCR2, LTBP2, CEP83, POTEE, GALK2, CEP295, PPME1, ACO1, FCRL3, APEH, CKM, MPI, TRAF2, KALRN, ZNHIT2, TTC9C, NBPF12, CTCFL, KLHDC4, OCSTAMP, RPS6KA5, OR4N2, FLT3, PNRC1, TUBB8, SLC38A10, PRH2, FOXL1, SERPINE3, TNXB, LAMA3, TET2, TMEM204, PRX, CCNB2, TRIM6, EPS15, VIL1, ZNF658, CDAN1, MOCOS, UBXN11, PRAMEF1, NF1, LHB, ADAM19, ABCC4, MUC16, LARP4, TRPM4, SPRTN, HPR, OXCT2, IQSEC3, KRTAP4-7, AKAP11, PSG6, SUGP2, POM121, SNF8, PER3, MGLL, TMEM247, ITGA11, POSTN, OPTC, H1-2, LASP1, MPPE1, KRTAP10-10, EPHA8, ADAMTSL4, NAXD, GOLGA6A, GUCY1A1, PALB2, OR5B17, DDX41, BPI, NEIL3, RETREG2, CLEC4M, SLC25A38, ACTN2, IKBKB, PRAMEF2, ARMH3, FAM174B, ZNF273, OTULINL, HLA-A, KRTAP10-2, ANKRD36B, MOB2, SCYL2, ZNF416, P3H1, HIC1, ZNF827, DNAI4, KRTAP4-4, MRC2, KRT36, ANXA13, KISS1, ATAD2B, ZNF417, DOCK8, TAS1R2, APOA5, KIF25, RGPD3, ADGRB2, PTGS1, DACT2, TBC1D2B, TTC12, SERPINE1, GPR151, PGLYRP3, FUT6, HMCN1, VILL, CTSW, KRTAP4-9, ABCG8, TBC1D10C, FOXD4, MUC12, BTNL2, ZFYVE9, CCDC38, ALOX15B, RBMXL3, DEF8, ABCC10, AMOTL2, OXR1, HAND1, OMD, MB21D2, GOLGA3, ITSN2, RALYL, EPX, ELMO2, TTC34, TRIP10, MED26, LRFN3, RECK, KBTBD6, HSF1, ELN, ZNF536, TTN, PSORS1C2, MIGA2, NDUFS2, ZNF563, CYB5B, CNTN6, CLPS, CENPT, LAMA5, CRTC3, COL18A1, VWA3B, POM121L2, CRELD2, USE1, NEU4, C1orf74, OR2M5, SYNPO2, SLC24A3, CDH23, OR2L8, SPAG17, FCGBP, AMMECR1L, SERPINA9, CC2D1A, PSAPL1, KRTAP5-8, EPSTI1, CPB1, IGFN1, CARD14, AASS, NLRP11, PRB2, MESP1, CUL9, ZNF169, RPP40, HYDIN, GOLGA1, DHRS4, SAXO5, RASA1, ENGASE, CELA2A, FSIP2, SH2B3, RPS24
Column: can-22-2224_table_s8_suppst8.xlsx-RCC94_somatic_snv_annovar_hg19-GeneName
Caption: SNV was detected by whole-exome sequencing of 19 ccRCC samples  Click here for additional data file

Genes (356): C2CD3, TRPC4AP, NOL8, GPR151, SMARCAL1, SAC3D1, PRAMEF4, ACE, PNMA8A, ZNF552, MB21D2, TSEN2, ZDHHC8, HLA-DQA2, ZNF18, PCDHA1, MYO19, IFT88, CHUK, MRPL16, ACAN, SESN3, DHDH, DCTN4, LAMC3, KLHL32, PRAMEF1, KATNAL2, STK10, LALBA, CNTNAP3B, MSLN, APOF, ZNF142, ATP6V1G3, SMCO1, MRFAP1, XXYLT1, ZNF567, REG3A, PARP4, AKAP9, CFAP46, OXCT2, ZNF214, OTOA, TRIB3, RING1, LRCH3, MYH8, CATSPER1, CHGB, SPAG1, ANKRD36B, FRMPD1, ACSM6, CLEC18B, APOH, CATSPERG, SPATA21, ADAMTS18, CDC42EP1, TTN, ANKRD2, ACOT12, FNIP2, SPMAP2, CSMD3, FCGBP, ICAM1, SAXO4, ZNF469, PKD2L1, OTUD6B, CDHR3, MPG, SHCBP1, OR2B6, C2CD2, SFTPD, CHMP4C, SULT2B1, FCER2, GPRIN1, SORD, PLEKHG1, CARD11, PHGR1, OR52I1, SPEG, ADAT1, ARID1B, PSRC1, DCHS2, DNAI2, RIN3, TMEM80, CDH15, ABCC4, GUCD1, CCIN, ANKRD24, ETV7, CD24, HOXB1, SLC16A11, MUC12, KRTAP5-1, PPIAL4G, RHOT2, ECH1, SLC6A13, FUT6, HACL2, ACTN2, ZNHIT3, CSPG5, MTUS2, JAK2, ADPRHL1, MYBBP1A, ESX1, MYEOV, FGF22, SPATA7, ABCB5, B4GALNT2, DOCK4, IL11RA, TLR6, DYDC1, SLC35G6, ZNF799, ZYG11A, ERICH6, RAET1L, TRIM38, RASSF10, SFTPA1, TET1, MRNIP, MYO3A, NEB, CHRM1, ADAMTS2, CDC42BPA, DCAF4L2, TAS1R1, ADGB, NINL, ARL6IP5, C8A, ALDH3B2, MICB, IFT140, ZNF217, AK9, GALK2, PGA5, LVRN, CDHR4, HTR3D, RFX8, ACO1, RNFT2, ZAR1L, SLC24A3, AXIN2, CASZ1, ITGA6, LY6G5B, SCO2, MEGF11, ABAT, ZNF100, POTEG, PSORS1C2, SLC10A7, CGREF1, ARAP1, BRPF3, KCNG4, PLEC, ANKRD23, UBAP2, ZNF783, ITGA8, BACH2, SAXO5, ADGRE3, LRP10, IGSF22, DRP2, TRHR, ZNF222, IRX6, CHTF18, VPREB1, RRBP1, BMP2K, ARHGEF37, NEU3, SLC6A2, ADGRA2, DRD5, NLRC3, MCF2L, UCP1, INPPL1, SHC1, ZNF500, SCRIB, NPHS1, KLHL36, XYLT1, FAM111B, TMC2, ADGRE2, BFSP2, NLRP2, WDR7, PRODH, CALCRL, BTBD16, GMFG, SHANK3, POM121L2, KRTAP10-6, ADRA1A, TMEM204, MANBA, VPS13A, PDZD2, ZNF544, CERS1, TASOR2, SLC35D1, TREM2, ARHGAP40, KAT6B, RARG, COL15A1, HSD17B8, PRPF3, THADA, C11orf16, PRH2, SPRING1, GNAS, FDX2, ZMYM5, PRLR, PCDHB2, CCHCR1, SPDYE6, VASH1, CA4, KRT16, ADCYAP1R1, CHAF1A, MED17, NEK7, CRB1, HJURP, AOX1, NTMT2, EME2, ASXL3, ATP12A, AGXT2, POFUT3, PSG8, RBMXL3, RBM12B, SHCBP1L, ACSM2B, HLA-A, DHRS1, LOXHD1, STAT2, MYL10, MZF1, PCDHB5, TMEM247, ZSCAN31, FAT3, FHAD1, TMPRSS13, OMD, BCL2, MPL, EPB41L3, ASB10, QRICH2, MUC16, PPP1R12A, CASTOR1, LDAH, GNAT3, DENND4C, GALR1, GPRIN2, KIF19, SERPING1, IVL, MUL1, ABCB8, BTN3A2, NIN, TMED9, VCAN, TP53TG5, PLEKHA7, PTPRN2, AHNAK2, RPL13A, GPLD1, IPPK, CUBN, DCTN1, IGFN1, EFCC1, ATP10B, CAPN10, MANSC1, KCNK17, SH3TC1, PIGN, TRPV3, ANKLE1, MAST4, VIM, SDC3, DNER, CLN5, CEP290, ACADL, PRPF4, MAGI3, GPR20, GOLGA8B, LEF1, KRT33A, USP22, CFAP65, FAM120B, CELSR1, NISCH, IL15RA, THBS3, PLEKHB2, SPRED2, DDIAS, DGCR8, PCLO, USP43
Column: can-22-2224_table_s8_suppst8.xlsx-RCC96_somatic_snv_annovar_hg19-GeneName
Caption: SNV was detected by whole-exome sequencing of 19 ccRCC samples  Click here for additional data file

Genes (442): ZBTB8B, PCDHA1, TAS2R9, SNRPE, RNF213, VHL, PAPPA2, OVCH1, COL6A5, NBPF8, SEMA3C, MCF2L, CEL, PMPCB, CCDC74B, RGS9, INCA1, ATG4B, MYOT, FCGRT, COL16A1, TENM4, DRC1, COQ7, PRKG1, CFAP43, PON3, JUNB, SOX5, ZCCHC2, CFAP57, ELSPBP1, SPOCD1, ACAN, SULT2B1, FLRT1, CNTN6, TMPRSS13, OCSTAMP, PGLYRP2, PLAGL1, REST, KDM4E, PODNL1, AGL, SULT1C2, VPS33A, CREB3L1, ELAC2, LAD1, LZTS3, CEMP1, CPT1A, NLRP11, PRH2, TMCC2, BBS9, PPIAL4G, MYH4, CEP43, IL15RA, ADCY1, ZNF692, DOCK5, TAB1, THNSL2, ITGAD, RYR1, AGAP5, POLR2A, DCAF8L1, RPH3A, SH3TC2, PRSS41, PPP3R1, COMT, TTN, PLCE1, ANKFN1, TSPOAP1, GRIA2, RBMXL3, HIF1A, SLAMF6, CCDC180, ABCC5, CGN, TUBA3C, IARS2, RECK, PRSS3, TMC7, ZFYVE27, TLR1, TRPM2, CIMIP1, CEP112, FBRS, SLC7A7, NCF2, TASOR2, PMEPA1, DOK7, HRH4, ATP11A, BID, SFRP5, RIN1, IFT52, NXPE2, PLEKHG1, PLIN4, NOCT, KLK3, DOP1A, HSPA14, FFAR4, PRAMEF11, FBXL12, SULF1, ZNF134, CYP2D6, PIEZO2, USP36, ROPN1B, CPNE5, NIPBL, ZNF862, CSMD1, SPATA31C1, MUC20, GDPGP1, OSMR, PRNP, WNK1, EMC7, RAB3IP, STAB2, FAT4, POTEH, OR7G1, HRG, FSIP2, ROR2, ROCK1, GRHL2, ZNF83, GCC2, ATP13A1, LAMA1, NUP210L, PRAMEF1, ALS2CL, SAMD11, PTPRD, KIAA0040, DACT1, ARHGEF17, TBXAS1, IER5L, TICAM1, LARP4, ONECUT1, PCDHB15, OR2V1, C21orf58, IPPK, ZDHHC11, PRB1, CANX, RYR3, CDC42BPG, PCDHB14, CSDE1, MUC5B, ZNF728, LAMA4, TMEM247, MYCBP2, ANKRD36B, GEM, PMS2, MUC16, FRAS1, MX2, ACE, QSOX2, SRCIN1, NPIPB6, OTOG, MUC6, RRBP1, DYNC1I1, NHSL1, TMEM107, ANKRD18B, NYAP1, IL12RB1, CENPT, KNTC1, FBXW12, TEX15, ATAD3A, C9orf50, PCNT, MRPL16, SNX31, PCDHA4, LCP1, NAPEPLD, TGM5, TET2, IQCE, USP29, CKAP2L, KCNF1, NELL1, HEATR1, CDC50B, CUZD1, JMJD1C, COL4A5, ANO8, ITGA3, ZNF417, TBC1D24, TG, ZNF559, SPAG5, PNPLA8, PAK6, ODR4, RALGPS1, EPHB6, PCDHA10, SPATA31C2, PRAMEF17, ZNF780B, CCDC158, MYH15, RHCE, ZNF479, FXYD3, CHRD, MYO3A, KIF25, KLHL36, SLC35G3, RNF6, DCAKD, NUP205, RPP38, CLDN20, NID2, ZGLP1, ZNF831, TMEM131, LAMA5, KIAA1549, PSG9, PTPRN2, PPP1R16A, PRSS21, PDZK1, SAC3D1, FCGBP, OR2H1, OR4C6, OSBPL7, CTSB, ATP10B, AP3M1, LCN9, ZBTB38, ARHGAP24, FAM3B, TGIF2LX, HPX, THSD4, FBXL7, RTL3, MYEOV, OR8B8, FAHD2B, MNS1, ACTN2, KCNQ2, ZNF665, OR4K14, CACNA1E, ASCC2, ZNF705A, EPG5, ACSBG2, ITPKB, SNAPC1, SPACA9, SH3BP4, APEH, MC4R, CACNA1A, WRN, PRB2, THAP6, CALCOCO1, IQGAP1, HDAC4, SPAG17, OR5I1, SUGP2, FUT6, ITGA8, CLEC4M, NEU2, GMNN, NDUFV3, SCAF1, LBP, OR6V1, KCNJ10, P3H1, TMEM168, SH3GL3, VWA8, SERPING1, PRPH, FIGN, STX11, LRPPRC, CGREF1, PYROXD1, PLEC, CHGB, SUCLG2, APOA5, NHLRC2, GSTA3, C7, CDK15, NMUR2, WWOX, XDH, TUBB2B, NCKAP5, F13A1, ASIC3, TSKU, MUCL3, OBSCN, ACTR5, CCZ1, UNC119, DNAH11, ADGRG6, PTGER3, TXNDC5, CMYA5, NCAM2, ANKK1, ITCH, GALNT11, HCAR3, ASXL3, SLC6A13, VPS13C, CD24, INPP4A, MICAL2, POM121, AEBP2, MUC2, HSD17B8, C8A, FBRSL1, IGFN1, RAD21L1, FAT1, FRMD5, ACSL6, ZNF529, KCNG4, GTF3C5, RAD50, ATXN2, HSPA6, RAD9B, RET, OR52K1, TES, WDR87, OR10G8, N4BP1, KRTAP17-1, KRT4, STK32C, ATP6V1G3, HS3ST2, HYCC1, RNASET2, PPP1R13B, DENND4C, SLC24A3, ARAP1, CCNY, KIF26A, KLHDC4, ANK1, MANSC1, ARMH2, ZBTB7B, ACSM5, SLC15A3, PTPRJ, GJB2, SEMA3A, FLG, AHNAK2, EPHX1, PCDHA7, PRR30, AK4, POLR1A, CPED1, ZNF835, CNTLN, ALOX5, OTOP1, TAS2R7, KLHL35, ZDHHC13, DAAM2, MYNN, PWP1, FFAR2, PRSS56, PADI1, ZNF800, MC5R, TALDO1, VSIG10, SHC1, PTPRN
Column: can-22-2224_table_s8_suppst8.xlsx-RCC99_somatic_snv_annovar_hg19-GeneName
Caption: SNV was detected by whole-exome sequencing of 19 ccRCC samples  Click here for additional data file

Genes (342): ALPG, SLC10A7, TAS2R39, CDC25C, PLB1, RGPD3, DNAH11, ZNF799, H3-4, NCF2, CRISPLD1, FREM1, SCAF1, RFT1, RPGRIP1, MUC20, DCSTAMP, BSN, ANKFY1, IFT88, PARP11, CASTOR1, RLF, CD24, RASSF1, ANKRD24, FBP2, DNAH5, LIPM, ODF1, IL4R, ATP8B1, IL18R1, COL18A1, OR52A1, BUD13, CPSF1, MEP1B, ARHGEF11, PLXNA2, SMTN, MLN, RNF10, PXDNL, PCBP3, GOLPH3L, NKPD1, OR51I2, COL5A3, PER3, TEKT1, KEL, SNAP23, XDH, NOCT, MUC12, QRSL1, MLH1, RSPH6A, CASP14, ZNF536, N4BP1, P3H1, PTPDC1, NCAN, DDX54, MYO10, MMRN2, P2RY12, OR1L3, ADAMTS20, ZNF283, PCDHA11, IQGAP2, MYRIP, CD180, DCBLD1, OBSCN, SNUPN, CYP2F1, OR1L1, FSIP2, ZNF16, SPATA31D1, GFRA3, ACSBG1, RYR2, CDC50B, SH3RF3, DNAJC30, NACAD, MUC21, BBS12, NCKAP5, ATP10B, MICALL2, TMEM247, PIK3R5, LRRIQ4, RNF34, NOTUM, CGREF1, SORBS1, ELAPOR2, POMK, CCDC54, USH2A, OPN1LW, DCST1, ZNF169, CRBN, CLMN, CHTF18, ARAP1, ZNF74, CCT7, KMT2B, DLEC1, DHRS1, IL36R, TGFBR3, ATP13A1, SEC14L3, PODNL1, EVC, CYP2A13, ZDHHC11, IFT140, OBSL1, RUSC1, HEPHL1, TNC, PSME4, ALPP, SIAE, GFM2, NEIL2, TUBB2B, ZFYVE9, OR8B8, INPPL1, PRAMEF4, ZNF212, COL5A1, SRRM4, GCC1, EFR3A, AKAP11, WDR37, KCNK17, MYO5C, ANAPC1, ROCK1, MROH2B, POTEG, CC2D2A, ECH1, ZNF780B, PCSK2, KIF13A, TMEM204, TATDN2, TMPRSS13, THADA, DNAJC13, PDZK1IP1, IGHMBP2, OR5D18, OLFML2A, UCP1, NRXN3, DTX3L, FAT4, TLR1, DAG1, DLX5, DISP2, FFAR4, ALPK3, PRH2, PSORS1C1, KCNG4, USB1, ZNF273, ESX1, RNASEH2B, ATG16L2, OR4D10, ZFHX3, BCL2, IKBKB, GUSB, SIPA1L3, ORM2, SKIDA1, REV3L, RP1L1, AUTS2, PARVB, GOLGA8J, CCDC74A, DNASE1L2, ARMCX4, MUC2, LY6G5B, FAT3, IGFALS, OR10H5, SOWAHC, FDFT1, TMEM129, PRR30, TG, PDZK1, ZNF99, SERPINA6, KCNMB3, PSMG2, CR2, TICRR, VWA3B, CAPN13, KLK15, RSAD2, CHGB, ZNF561, BICRA, CDRT15, ZNF135, OR2B6, SNAP47, LAMA3, CIMIP2C, ORC1, ACAN, HSD17B4, THNSL2, WNK1, PPIAL4G, AGRN, VPS8, PHYHD1, SESN2, MAFB, C5AR2, DNTT, ZNF835, H4C9, PRB4, SIPA1L1, ALPK1, IGFN1, WFS1, CA9, ITGAD, SUPT20HL1, SULT1C3, CPAMD8, DCC, DEFA4, LYST, TTN, LPCAT2, GATA2, AKAP12, MTOR, FLT3, PEX6, COL15A1, STAB2, A2M, HLA-C, SP100, MRPL16, SEMA3F, ACTG1, CDK13, ARHGAP27, VIRMA, TBL3, MR1, NLRP11, BLTP1, DBNDD2, PCSK7, AGBL2, NCAPD2, PRLR, PRR14L, BTBD7, PCDHB1, SERPINE1, CLUH, TMC3, LY6G6F, ARGFX, RBMXL3, CFHR1, TMEM63A, IL11, IRAK3, CCT6A, YTHDF2, GAREM1, WWOX, MTUS2, ATP11A, FIG4, PPP2CB, RSPO1, EOMES, ROPN1B, RALGPS1, GJB4, MATK, HRNR, SI, H2AC11, MANSC1, ZBTB25, MTMR4, MTCL1, PCNX2, OVCH1, LRIT3, SEC16B, APP, CCHCR1, MSH3, CPN2, SACK1B, MEGF6, TMEM132D, SECISBP2L, POTEH, CMYA5, MICB, RTN4RL1, MYOF, AIPL1, REM1, SLC6A13
Column: can-22-2224_table_s8_suppst8.xlsx-RCC100_somatic_snv_annovar_hg19-GeneName
Caption: SNV was detected by whole-exome sequencing of 19 ccRCC samples  Click here for additional data file

Genes (367): UGT2B10, AFF3, MRPL15, IYD, HSP90AB1, OR2T33, TRIM5, VARS1, AQP6, ALPK2, KL, ST6GAL2, TMEM247, ACAN, PRR23A, CELSR3, ABCA8, SI, TGM7, PDE4DIP, CAPRIN1, PLIN2, PIGN, TIMM17A, HRNR, DCAF13, CLEC17A, ADAMTS1, LRP3, CEP164, KCNG4, SDK1, NOSTRIN, SPATA21, LPP, ACMSD, NELL1, NAT10, VWA2, CRACR2B, FAAP24, RPS6KB2, SLC45A2, ANO4, CROCC, NOCT, ARHGAP22, SLC39A2, LYSMD1, GPR158, DOCK6, CCDC102B, DCXR, OBSL1, OR2L3, NEK6, DHRS1, OR10G8, CHADL, IFTAP, PPIAL4G, ITGA9, POTEG, ADAMTS9, TYROBP, TMCC2, ALDH3B2, KCNV2, SUCLG2, FAM174B, DNAJC10, IRF2BP1, UBXN11, SYNC, BOC, ETFA, ACP4, NEB, MANEAL, ENO4, SBSPON, PCDHB5, FAM186B, TRPM6, DLK1, MYO1H, CEP350, TRIM6, ZNF423, TUBB2B, POTEE, SLC10A7, MYH1, OR11H12, USP54, LSS, SAMD14, CDK13, SPAG11B, GALC, ATG2A, ROCK1, DMP1, AXDND1, STK36, NR5A2, CSTL1, RSPH9, PDZD2, HARS1, PCDHGA2, TUBB4A, SIAE, HACL2, ALAD, KICS2, PRAMEF17, CIMAP1C, RPL6, PTCH1, RB1CC1, PRAMEF12, IPO9, CCDC8, OGFR, NAXD, KRT3, WDFY3, CGREF1, KRTAP10-10, OR4L1, MUC4, PLIN4, NTRK1, CCT6A, MAGED1, TAS2R41, MUC17, LAMB2, TMPRSS13, PCDHGB7, POFUT3, NLRP11, GABPB1, GCN1, C6orf136, LIME1, SH2D7, DIPK1B, GATC, KATNIP, RAMP3, ZDHHC11, SERPINE1, MB21D2, CFAP44, SNX19, ENGASE, CMPK1, OR4K13, ZNF574, FRYL, C2CD3, TRAK2, CHIT1, FAT4, PCSK7, AFDN, TDRD5, TBC1D26, PCDHB14, JCAD, ESX1, TSPEAR, LAMA5, ACAD9, TUBA3D, PHIP, CNTN3, PYGL, NOTCH4, LEKR1, MBLAC1, EML2, IL13, MUC2, RP1, CALHM6, PRH2, AHNAK, SLC22A6, WDR36, HSD17B4, HIC1, GFM2, LIPM, PCDHB2, MAPK12, USP53, N4BP2, AADACL3, OR5T3, ADI1, ITK, CEP295, SAMD9L, POLQ, XKR5, PRDM15, CEP250, NOXRED1, TFF2, PODN, ATG14, REXO1, SACK1H, DNAH5, NME7, CCDC74B, PDE1C, MTCL1, C6orf163, FCRL3, GIPC3, PPIL1, TBCC, LMO7, PCDHA1, TRPM8, TLR1, RBM28, EPHA6, MUC5B, PTPRQ, MROH7, SLC38A10, ERBB3, TRAPPC11, ADGRB2, NOC2L, RPS6KC1, AIFM3, PTPRN2, CHD6, HEATR1, FYRD1, CAPN10, PPP2R2B, MDC1, AMN, SYNE1, ZNF333, MACC1, ZNF705A, GOLGA4, NEBL, PSG9, PNLIPRP3, ZZEF1, BPIFB4, PKD1L1, OR2M5, SHPRH, BMP8B, TAP2, POMT2, SLC10A5, TMPRSS9, TPTE2, PRAMEF4, WDR73, MAPK15, TTBK2, SCRIB, TUBGCP3, KDM2B, GSTO2, SNAPC1, INSYN2B, NBPF10, MYRIP, ZNF284, SPATA9, ANKRD30B, ITPRID2, ZNF716, GCC2, LGR5, TGFBR3, NYNRIN, VSIG10, PRAMEF1, EP400, ZNF383, OR4A47, OR8H3, KDM1A, PLXNA4, SHCBP1L, PWP1, SLC27A5, MET, EFCAB6, NDST2, THRAP3, BUD13, CUL7, KIF16B, OBSCN, MYOM2, DAB2, RBCK1, COL6A5, SFTPA2, PRMT9, ZNF154, BBS12, ZNF229, BTBD9, HOXB4, TSSK2, CXCL13, WASF3, PLEKHG1, PCDHAC1, COPS5, FLNC, OR5M11, CNTNAP3, ATP13A2, PTPRF, HIVEP3, ZNF708, C18orf63, NCF1, SCN5A, EIF3G, FJX1, HOGA1, ADAD2, RAET1L, FBXW10, HAND1, TMEM175, ZP1, TPCN2, AMIGO2, IFRD2, KANSL1, TENM4, MIA2, SZT2, ABCB8, RBMXL3, F13A1, HNRNPA2B1, IGFN1, TRIM49C, KDM4C, COL6A2, PER3, MUC22, CBS, NMUR2, VPS13D, FBXO2, JPH2
Column: can-22-2224_table_s8_suppst8.xlsx-RCC101_somatic_snv_annovar_hg19-GeneName
Caption: SNV was detected by whole-exome sequencing of 19 ccRCC samples  Click here for additional data file

Paper: PMC9978887 (part 1 of 4)
